Gene lists read by software from the paper's tables and supplementary files (Rummagene). Names were converted to human gene symbols, whatever the organism studied; row order is not kept.

Genes (5): ALK, BRAF, CD274, EGFR, ROS1
Column: fonc-12-1014711.nxml--Molecular_marker
Caption: Depending on the type of cancer confirmed histologically, certain biomarkers (all listed in **Table 4**)  Molecular markers analysed among different tumor entitiesHer2/neuEstrogen receptor (ER)Progesteron receptor (PR)ALKROS1EGFRPD-L1BRAF

Paper: PMC9808072
